Paper: PMC12043886
Source: Rummagene, which extracts columns of genes from supplementary tables. Genes are given as human symbols even where the study used another organism, and not in the table's order.

Column: DataSheet1.docx-0-APC
Genes (9): BAP1, BRIP1, ATM, CDH1, BARD1, BMPR1A, BRCA2, BRCA1, CDKN1B

Column: DataSheet1.docx-0-CDKN2A
Genes (9): MLH1, GATA2, GREM1, CHEK2, MSH6, MEN1, EPCAM, MSH2, MSH3

Column: DataSheet1.docx-0-MUTYH
Genes (9): POLE, PTEN, NBN, PMS2, RAD50, POLD1, PALB2, NTHL1, PIK3CA

Column: DataSheet1.docx-0-RAD51C
Genes (7): SCG5, RAD51D, WWP1, STK11, RPS20, TP53, SMAD4
